Paper: PMC9639705
Source: Rummagene, which extracts columns of genes from supplementary tables. Genes are given as human symbols even where the study used another organism, and not in the table's order.

Column: pgpm-15-879.nxml--Enzymes
Caption: Examples of substrates, inducers and inhibitors for the CYP metabolizing enzymes are shown in **Table 2**  Examples of Substrates, Inducers and Inhibitors for Cytochrome P450 Isoenzymes and Transportersa (Data from Turner et al27)CYP isoenzymesCYP1A2CYP3A4/5CYP2B6CYP2C8CYP2C9CYP2C19CYP2D6TransportersABCB1 (P-gp)SLCO1B1
Genes (7): CYP1A2 CYP2B6 CYP2C19 CYP2C8 CYP2C9 CYP2D6 SLCO1B1
